Source: Rummagene, which extracts columns of genes from supplementary tables. Genes are given as human symbols even where the study used another organism, and not in the table's order.

Genes (39): TSPY1, KLHL13, MAGEA1, MAGEC1, MED14, MAGEB3, SMARCA1, FAM9C, MAGEA4, CT83, FAM133A, SSX5, VCX2, CTAG2, FAM9B, TKTL1, IL13RA1, SPANXC, EZHIP, SSX3, MAGEA3, RHOXF1, PAGE1, MAGEB6, PASD1, TEX11, ZCCHC12, MAGEA12, TSPAN6, MAGEA6, SAGE1, CT55, CT45A5, MAGEB2, SSX2, SSX1, TCEAL7, SLC7A3, MAGEB1
Column: pone.0019736.s001.xls-Sheet1-Unnamed_1
Caption: the process. The probe sets mapped to sex chromosomes mainly interrogated cancer/testis antigens (CTAs) (**Table S1**)  Selected Probes Sets that mapped to sexual crhomosomes. (XLS)  Click here for additional data file

Genes (77): CXCL9, TRPM1, LGSN, TRIM49, C3, IFI27, PRLR, MBD3L2, GBP2, GARIN1B, HTR2B, SLC13A4, COL3A1, TEX15, TYROBP, SERPINA1, CXCL11, CXCL10, CD3D, SERPINB10, GNA15, RAB13, FSTL5, SLC38A11, FILIP1L, HBE1, FILIP1, DUSP19, COX7B2, CPA5, CSTA, CLEC4E, PIGR, MS4A4A, ENPP5, MPP7, FCER1G, MYBPC1, SLAMF7, FCRL5, ZSCAN4, FGD4, ART3, ABCA9, IL23R, LGALS2, NUDT12, OR7D2, TMPRSS3, TRIM48, IL1R2, ANGPT1, UGT2B17, TDRD9, APOD, MFAP5, KCNJ13, SALL2, ADNP2, NLRP2, HORMAD1, TNFAIP6, TRIM43, RFPL2, NLRP5, MYOF, ADAM28, CEACAM1, IL2RB, ENTPD1, TLR4, PTGS1, APOBEC4, LPAR6, C2, GTSF1, TAS2R39
Column: pone.0019736.s003.xls-Sheet1-Supplementary_Table_S3_Non_CpG_islands_genes
Caption: mapped to autosomal chromosomes that interrogated a total of 331 genes (Table S2 and **Table S3**)  Non CpG islands genes. (XLS)  Click here for additional data file

Genes (244): GLDC, PPP1R1B, ITPKC, SYNGAP1, PDGFRA, TMEM132B, LGALS3, APOE, NIPAL3, SYNM, AP4E1, HACD1, COX11, ALDH1L2, JAK1, ACTN1, ADRB1, RBM11, PTPRG, SPSB1, CCDC144A, CRIM1, HCN1, TDRD12, TSGA10, HOXA9, CGNL1, PEG3, RFLNB, WWTR1, SOWAHC, DOCK5, MERTK, TC2N, MAP2, RASSF6, AHR, COL1A1, ST8SIA1, PAPSS2, EFNB2, HECW1, CNTN1, SLC25A30, ETV5, FKBP7, MAEL, CDC14B, AMER2, SPATA6, ROBO1, SLC25A35, TBC1D30, NEBL, GALNT10, KCTD12, TSPYL6, FES, SOSTDC1, MET, RBFOX1, IFT74, IL17RD, NELL2, EPB41L5, MLF1, COX8C, TLCD4, SCNN1G, NEO1, TMEM37, RND3, RGS7, CSMD1, CREB5, ALPG, CCNA1, ELAVL2, HES1, GATA3, MYRIP, ERBB3, MFAP2, SETD6, SCIN, RRAD, MATN2, IGSF9, TMEFF2, NR2F2, TPM1, RNF182, AK9, P2RY1, CPM, CDKN2B, ONECUT2, WDR27, CDC42EP5, DAZL, JAK2, CYB561, HOXB9, CCND2, CA4, GOLIM4, DMAC2L, ITGA9, LAPTM4B, FOXC1, DUSP4, FYN, RET, SYCP1, DDX43, NADK, CAMK2N2, CTCFL, RASGEF1A, TTC29, TFCP2, NRCAM, PAX6, FGFR3, THAP10, SATB2, SGSM2, SLFN5, SEMA3C, NEFL, APP, TWIST1, CNTNAP3, MTARC2, TGFBR3, RAD9B, TDRD6, COMP, ELOVL3, CARMIL1, GSTM3, ZIC2, SVIP, ASAP3, PRPH, LAMP3, FKBP1B, HOPX, TYMP, NETO1, FRMD3, CHST13, ANXA3, PRODH, WNT16, NTRK2, RYR1, LIN28B, CTTN, UACA, LDLRAD3, DEPDC4, RPL22, CCN2, APLP1, RBM47, PLPP4, CMTM6, TCIRG1, ADGRD1, DCAF4L2, TFPI2, ERC2, STAMBP, CDH1, PDS5B, EGR2, S100A6, PLCB4, SLC25A21, MCAM, CYP1B1, ETNPPL, G0S2, GPX3, TSPAN15, GLI3, TMEM163, FAM174B, GSAP, GAL, SYCP3, PCDHGA4, NPTX2, CBLN2, PLOD2, TNFAIP2, KCNS3, SLC37A4, CHST15, GRHL1, GPR158, MAP6, IGF2BP2, CRIP2, EMP2, DUSP6, MAL, PRRX1, FOXP2, DEPDC7, HSPA1A, EID3, HAL, SFRP4, MCM9, SPATA13, IFFO2, HLX, PIGM, SLC44A5, PRRT2, THEM4, BRDT, PKIB, CRISPLD2, PRKAA2, PPM1H, HOXB6, THNSL1, OTP, ENPP3, ENOSF1, SOX9, YAP1, KRT12, COLGALT2, VEGFC, MECOM, SOX2, CCPG1, SYCP2, KCNK9, DNAJC28
Column: pone.0019736.s002.xls-Sheet1-Supplementary_Table_S2_Candidate_genes_containing_CpG_islands_localized_to_autosomal_chromosomes_In_bold_and_underlined_genes_validated_in_MCL_cell_lines
Caption: the probe sets mapped to autosomal chromosomes that interrogated a total of 331 genes (**Table S2**)  Candidate genes containing CpG islands localized to autosomal chromosomes. In bold and underlined genes validated in MCL cell lines. (XLS)  Click here for additional data file

Paper: PMC3095614
